Paper: PMC9638064
Source: Rummagene, which extracts columns of genes from supplementary tables. Genes are given as human symbols even where the study used another organism, and not in the table's order.

Column: Table1.DOCX-0-Gene
Caption: Click here for additional data file
Genes (10): FCMR SPP1 FCN3 AKNA CD160 GPR18 CD8A FCRL6 S1PR5 SAA1

Column: Table1.DOCX-0-Gene_1
Caption: Click here for additional data file
Genes (6): SCML4 SLAMF6 GZMM HBB STAT4 PLAC8

Column: Table1.DOCX-0-Gene_2
Caption: Click here for additional data file
Genes (10): RUNX3 PPP1R16B INPP5D KLRD1 APOA2 RNF125 CCND3 GZMK CD69 ADGRE5

Column: Table1.DOCX-0-Gene_3
Caption: Click here for additional data file
Genes (8): KLRF1 KLRG1 PRAP1 TENT5C PYHIN1 ITK ZAP70 IKZF1

Column: Table1.DOCX-0-Gene_4
Caption: Click here for additional data file
Genes (10): GZMH PTGER4 ANXA2R VPS37B CACYBP GIMAP7 GPR65 APBA2 TBC1D10C C16orf54

Column: fgene-13-873218.nxml--Gene
Caption: but acceptable. Thus, these 21 genes were adopted as our final optimal HCC biomarkers (**Table 1**)  The 21 optimal HCC biomarker genes got from IFS methodSLAMF6TRGC1STAT4SCML4HBBPLAC8APOA2
Genes (7): CD160 S1PR5 FCN3 CD8A SAA1 SPP1 FCRL6

Column: fgene-13-873218.nxml--Gene_2
Caption: but acceptable. Thus, these 21 genes were adopted as our final optimal HCC biomarkers (**Table 1**)  The 21 optimal HCC biomarker genes got from IFS methodSLAMF6TRGC1STAT4SCML4HBBPLAC8APOA2
Genes (6): HBB SCML4 SLAMF6 STAT4 PLAC8 APOA2
